Paper: PMC2654889
Gene lists read by software from the paper's tables and supplementary files (Rummagene). Names were converted to human gene symbols, whatever the organism studied; row order is not kept.

Column: 1472-6750-9-9.nxml--Gene_symbol
Caption: Amplification was performed with specific primers for two classes of genes (table. **1**)  Genes analyzed in RT-PCR experiments, primer sequences and annealing temperatureSDF1CXCR4Oct-4SCFGATA-4VimFGF-5Pax-6NCAMBMP-2AFPCOL1ONCOPNOCNOPGBSPRunx2GAPDH
Genes (11): CXCL12, KITLG, GAPDH, BGLAP, NCAM1, POU5F1, CXCR4, TNFRSF11B, AFP, IBSP, SPP1
